Source: Rummagene, which extracts columns of genes from supplementary tables. Genes are given as human symbols even where the study used another organism, and not in the table's order.

Genes (5): BAG6, C6orf47, CLIC1, GPANK1, PRB3
Column: iovs-61-8-25.nxml--Quadrant; iovs-61-8-25.nxml--Unnamed_2; iovs-61-8-25.nxml--Unnamed_3; iovs-61-8-25.nxml--Unnamed_4
Caption: Q4G1G2G3G4G5G6

Paper: PMC7425781
